Paper: PMC12079435
Source: Rummagene, which extracts columns of genes from supplementary tables. Genes are given as human symbols even where the study used another organism, and not in the table's order.

Column: ADVS-12-2413209-s005.xlsx-Sheet1-Supplementary_Table_2_The_negatively_selected_genes_upon_erdafitinib_treatment_P_0_05_and_log2FC_-1
Genes (113): C6orf15, CASP2, TMEM120B, FOXO3, DNAJB8, RBAK-RBAKDN, MAGEA2B, GUF1, KRTAP10-4, FCHO2, TTC1, HTN3, KRT17, TRIM68, MBD3L5, ZNF816-ZNF321P, KMT2C, CPA6, COPA, LY9, IL17RE, PINLYP, PECAM1, USP18, PCNA, SOSTDC1, PBK, MC2R, TMEM9, SYCE1, APPL1, RAB25, MOB4, SFSWAP, WDFY1, ORAI3, PLP2, LMO3, GAPDH, SLC44A3, AURKB, SAFB, ARL17B, PRAF2, SIM1, SRM, SPATA31A5, PCDHGA5, TCF3, DIMT1, RPL3, GH2, OGG1, MSRB1, NDUFB10, OTOG, UBE2NL, PCDHGB7, NRARP, DBN1, AMHR2, PLPP3, ECT2L, CYP2W1, GOLGA8B, ATG4C, MIF, NAPG, RAB33B, FAM53A, ACRV1, RNF150, FAAH, SKAP2, HMX1, PGLYRP2, ZNF598, SLCO4A1, PDZK1IP1, RAD9B, LSM3, PRKACA, RNF169, KRR1, CCDC120, NKD1, HAS3, PKD2, FAR1, PLN, F10, PTPN4, SRSF4, VIPR1, NR3C2, PUM2, SRSF8, ZHX1, CBX4, HAUS8, ZIM2, CCT3, STK11IP, PRRX2, PSMB9, TMEM164, UPP2, TBP, WDR54, KCNRG, SNU13, H3C14, APOBEC3A_B

Column: ADVS-12-2413209-s002.xlsx-Sheet1-Supplementary_Table_5_The_differential_genes_detected_by_RNA-seq_and_LRPPRC_RIP-Seq_results_from_GEO_datasets
Genes (372): BCAR3, VPS72, MYL9, MSX1, SYBU, TGM4, RUSF1, MYH14, ISM1, IFT56, SLIT1, MYO1D, CRTAP, GAMT, IL11, OTUD1, TYW3, ACOX2, ADGRB2, PGGHG, MN1, EEFSEC, PCDH15, TOB1, ABHD17C, ADAM8, ZNF280D, FOXD1, CDYL2, ZDHHC8, ENTREP3, TGFBI, PCSK5, TMC5, NTSR1, CAMK2N1, SYNGR3, SPRY2, TNFSF9, PROM2, VPS51, FERMT3, ARRDC4, TJP3, C4BPB, MGAT4B, TXNIP, TNNC1, CCN5, MAPT, SYNE1, NTNG2, ETV4, FIBCD1, NRG2, MPZL2, TLR4, HCN2, PDE10A, RNF223, FAM167A, MAP1B, AKR1C1, GRID1, HTRA1, DUSP6, PIK3CD, SPRY4, GATA6, TEAD2, SEMA5A, SERPINH1, VTI1B, SPOCK2, PPFIBP2, ZNF331, CCDC22, ORAI3, CORO2B, POLM, SLCO4A1, GGT5, SERPINA1, PGF, ZNF114, DGKA, MPI, SH3KBP1, NIPSNAP1, ALKBH8, PHETA1, HOXD8, B4GALT7, FAM131C, IL24, FHL1, TUBGCP3, ALPP, HMGA2, LARP6, DYSF, SHISAL1, MFAP5, SDC3, PXDC1, CPVL, RNPEPL1, PEX13, MUC2, ATOSB, TTC22, WDR54, VAV3, OTULINL, ARHGAP26, DIAPH2, MOB3A, LOXL1, LAMB2, KCNIP3, IGFN1, NCOA7, SLC1A1, TC2N, BOK, MED24, NOXA1, PHC2, GPR3, COL6A2, NES, TMEM214, IL17RC, GAB2, ABHD14B, INPP5D, TSPAN5, BIRC7, NTRK1, BCKDK, LPCAT1, TRIM31, NTN4, DBN1, LLGL2, COQ3, NT5E, CBX2, S100A14, STC1, KRT17, PLK3, SYTL1, DENND6B, MANEAL, H1-10, FAM20C, TMEM109, ADORA1, CALB1, HEMK1, HOXC13, B4GALNT3, SFMBT2, RNF187, RASSF9, GALE, PZP, AKR1C3, MSI2, TNFRSF8, ST6GALNAC4, APOBEC3C, BCAM, CYTH4, VILL, TRAF1, ST14, OAF, DPF1, IL1A, ITGA1, ERAL1, STRADB, SPOCD1, TNFSF10, HMGCL, ARHGEF19, PRMT6, KRT86, R3HCC1, PLEKHA7, RGS3, MEN1, MME, LAPTM5, ANTXR2, EIF4A2, KRT4, HK1, RYR2, RIN1, OLR1, ZFP42, OLFM2, DUSP8, MARVELD1, PET117, AFAP1L1, ERCC1, KIAA0319, SYK, GABARAPL1, SMTN, MVP, ASB13, TOR2A, TSHZ2, DGAT2, BRD3OS, ADAM19, KITLG, IGFBP7, EML3, FJX1, ABRAXAS2, STON2, RASGRF1, PBX1, FKBP10, FOSL1, BTBD16, CAVIN3, FAM114A1, MMP1, JUP, C1QTNF6, TMUB1, FKTN, SCEL, WNT7A, VWA7, VIM, DPH1, EBI3, ALPG, SPINK5, ETV1, H1-0, BOLA3, BCAS4, KRT81, TWIST1, SLC33A2, AREG, APLN, GJC2, MARVELD3, MAP4K2, AUP1, STX1A, TSEN15, TRIOBP, CYP4F3, PLA2G6, KATNB1, KLF5, OBSL1, TMEM121, PADI3, PTP4A3, NOG, CYP4F12, TMEM52B, PCK2, TAMM41, CTH, FN1, RHOBTB3, TRNP1, GPSM3, RAB38, DOCK11, STARD10, KIF3C, TMPRSS3, KRT13, STK10, CYGB, SH2D2A, ANGPTL4, LCN2, SEMA6B, SLPI, TPRG1, LGALS1, ICAM1, CFH, MAGEB2, MMP12, FYCO1, LACTB, CDCA7, ACSF3, CRYBG2, CPS1, STK25, FMNL1, MTUS1, ITGB8, RAMP1, PADI4, CREBL2, LIMCH1, KLC2, ORAI2, AOC3, CYP1A1, PLEKHN1, ARNT2, CSGALNACT1, LMTK1, DACT2, SEMA3F, CDH1, MAB21L4, ZBED2, IDS, ABLIM3, RNF182, TOX2, METRN, AOC1, LRIG1, POU5F1B, COL13A1, CPLX1, AGR2, MB, SPHK1, IL1B, GALNT3, PSRC1, TRAFD1, ARHGAP42, NBAS, TMEM171, NRG4, PGBD1, GCNT3, DHRS7, POFUT1, SLC41A2, PRRX2, PRICKLE1, KLK10, LCP1, FOXL1, XTBD1, ARPIN, MBLAC2, FGFR1, SYNE3, SYT11, TMEM132A, PGM1, P3H4, CALB2, IL7R, PDE2A, TTC5, ELF3

Column: ADVS-12-2413209-s002.xlsx-Sheet1-Unnamed_1
Genes (370): ATXN1, F2R, RHPN2, CNBD2, LCK, GLI4, JTB, SLC2A6, TFEC, ACTR10, IL31RA, RALGAPA2, CSRP1, RELN, BDKRB2, GALNT7, NUCKS1, PIGQ, EEF1AKMT2, UQCC3, CD44, ATP2B1, MYH15, GADD45B, ASIC2, ACTA2, ANKRD2, RND1, CXCL16, RAP1GAP2, LIPH, PHGDH, ARHGEF40, PLPP3, RDH10, CDR2L, METTL27, STARD8, CCDC97, ZNF713, ELL2, LTC4S, RASD2, ARMC9, C17orf75, C11orf68, GEMIN7, MUC16, DSC2, MSRB2, TMEM170B, PLAT, USP20, PTGS1, ADAMTS16, SOX18, COMMD1, CALD1, CEP57L1, NUP205, KAT7, GEM, INTS5, HES7, PLCD1, CSF3, POC1B, SMIM29, COL12A1, FAM131A, DCTN1, TMEM40, KCNQ1, TGFB1I1, MGAT4A, ZDHHC11, PLLP, PERM1, OCLN, F3, LAMC2, RBM47, PSAPL1, SQOR, MFSD11, ACSL5, PDE4A, CTNNBIP1, PDZD4, RPP25L, IFT38, SH2D5, CALM1, SCPEP1, PYCR2, MUC13, PARVB, CLBA1, SCG2, ZNF552, LHFPL6, RAET1L, PTGS2, LPAR1, PSKH1, IRAK2, IRX3, CLMP, RAD52, COQ5, SHISA2, PTPRB, VPS54, MYH10, GAS6, FAM111A, SRPX, HELB, PAQR8, MSRA, ATF1, ACOX1, RETREG1, DOK3, MYO15B, PYCR3, RIPK1, NUDT8, TDG, IFNGR2, SCRIB, SEC14L2, SPPL2A, FHIP2B, TKFC, GALNT6, STING1, FZD2, ZBTB47, CDC42EP3, ELK3, ALDH1A3, CUL7, EI24, SAMD4A, AAAS, KAT14, GFPT2, MGAT5, TGM2, CTSO, EPHX1, PDLIM7, SULF2, FRK, MORC2, STEAP4, CTDSP1, TNNT1, TNS2, WDR75, BICDL1, SAXO6, PALLD, IDH2, ID1, SLC38A12, ETV7, NBEAL2, RANGAP1, DUSP9, FHL3, DMAC1, DYNLL1, KCTD12, RIOK2, NIBAN1, ZNF726, S100P, TGFB1, SGK1, CFAP251, LEPR, CLCN4, SCAMP5, VGF, TTL, TCIRG1, DHRS1, MXRA8, PMVK, SEMA4B, TLCD5, PAG1, IL1RN, RPS6KA4, ABCC3, NEURL1B, PAK1, ZNF629, MAMLD1, ETV5, TSPAN33, AOC2, SLC4A11, CILP2, ITGA11, AP3B2, P2RY11, SIPA1, PSCA, TIMP2, NPAS2, MT2A, STAMBPL1, COL18A1, UROS, CRLF2, RGS10, GAB1, NAGPA, COBL, INAFM2, VAMP4, HSPA2, ATF3, BLACAT1, TACO1, ANKRD46, SPATA20, ANKLE1, SNAPIN, PLEKHF2, PTGES2, SYNJ2, FLOT1, INHBB, SYT14, SNX17, BTBD3, EXD3, VASP, CFAP418, SMARCD3, GLP2R, F2RL2, NAV3, TLR6, C14orf132, ANKRD13C, ATG4A, LRRC75B, ADPRHL1, TTC8, DNAJC18, FBLIM1, NSFL1C, CASP9, IGFBP3, MBTPS2, ZSCAN31, FUCA1, SP4, APH1B, TSC22D1, DDX1, RNF113A, TMED1, TMTC1, HMGA1, ESPN, DSG3, HKDC1, MTMR1, THBD, STK39, RABAC1, SPRY1, CUEDC2, GREB1, HSH2D, OSBPL6, FERRY3, NEK3, APOBEC3G, STXBP1, FAH, SLC16A7, PTPRR, FGD3, NAPRT, CPNE2, MUC4, PIGU, MOSPD1, ALDH6A1, PACSIN3, SLC29A1, ACADVL, EPM2A, CKAP4, CCDC80, TXNRD3, NCK2, PRRG2, FOXO4, CRYL1, RSRC1, PRRG4, ALDOC, TMEM71, F12, TMOD2, ITGA5, FASTK, NFE2L1, C11orf86, HS3ST3A1, NHLRC2, FOXC2, ACSS2, USP40, CATSPER1, GPKOW, PPM1F, FADS2, SNAPC2, TMTC2, CDKN2A, SYT1, THG1L, SPEG, TBC1D19, SLC43A2, AGK, PRDM1, CYP2R1, SOCS1, CBR3, EFNB1, PRCP, QDPR, BNC2, KRT6A, LSP1, COA1, IKBKE, MAN2C1, NEMP2, COPS7B, SIGMAR1, PLK1, MATN3, RAC2, CEL, INO80C, PLAGL2, SLC44A2, KLHL17, IL4R, GPER1, DOCK4, CAVIN2, ID3, ZNF777, SP140, MRPS26, DYNC1I2, RAPGEF3, TRMT10A

Column: ADVS-12-2413209-s002.xlsx-Sheet1-Unnamed_2
Genes (372): KIF3C, PAG1, ZNF664, OLR1, LCN2, AOC1, VILL, CBX2, RAPGEFL1, CRYBG2, ST6GALNAC1, NR2F1, PALLD, CD55, NRARP, INHBB, SYNJ2, TLE2, TRIM29, STC1, ACSF2, IL1RAPL1, GCNT3, IL11, XKRX, TRIM6, TMEM52B, B4GALNT3, TC2N, EBI3, SCEL, NCOA7, TBC1D30, KLK10, S100P, MAPKAPK3, CPLX1, CCDC9B, ALPP, NAV3, IL31RA, S100A4, MUC5B, CSF3, FXYD3, RBM47, FOXQ1, LEPR, TRIML2, ARHGAP26, LAPTM5, MAP7, ANGPTL4, MUC1, CDH5, CLCA2, TJP3, FST, LDOC1, STX1A, TTC22, TFRC, LMTK1, POLM, JUP, IL7R, TMPRSS3, KRT81, CTSS, CDH13, LCP1, REEP1, IL13RA2, MME, LAMB3, BARX2, MMP19, FKBP10, STOM, MECOM, TINAGL1, CXCL16, TMEM158, SLPI, LONRF1, SLC27A2, BNC2, IL24, TGFB1I1, ABLIM3, SELENOP, PTPRE, CSF2, BTBD16, RASSF9, SCG5, PECAM1, TACSTD2, JDP2, DYSF, SCNN1A, LIPH, S100A14, SOX9, ADAP1, MCTP1, RIGI, KLF9, FKBP5, DGAT2, CD70, HMGA1, ADAM8, GALNT3, GCNT2, ST14, SH2D2A, KRT17, FOXL1, CCN1, ITGA1, PALM, OSBP2, IDS, ADAM19, VAV3, FGFR3, TRNP1, NT5E, NHERF2, MMP1, MAL2, KMT5C, OPTN, HBEGF, SOCS1, BCAR3, NRIP3, DBN1, PLLP, DUSP8, PGF, MTARC1, GDF6, H2BC5, PDE2A, NR4A1, SEC24D, MAP1B, FAM131A, CYP4F3, SPRY2, ASIC1, SMIM29, FLNC, MCFD2, GAA, WNT7A, CCNG2, LHFPL6, KRT6A, SPRED3, OCLN, APLN, BCAM, IRX3, SLC16A7, TDG, OTULINL, MVB12B, DUSP9, RAMP1, IFNE, ACSL5, MMP12, CFH, CHRNB1, MED24, GALNT6, HMOX1, TLR4, TRPV3, RAB8B, TMC4, ALDH1A3, PADI3, SPEG, NKD2, AKR1C3, CDR2L, KCTD11, CNIH3, MSX1, COL6A2, COL13A1, TUBB6, ITGA11, PDZD4, CYP1A1, PDLIM7, NFIL3, SERPINB2, SYK, SFMBT2, ENC1, GPCPD1, NHERF1, TNNI2, MYH16, MAOA, CALD1, FGFBP1, MARVELD3, APCDD1L, FOXD1, NTRK1, MAP7D1, A4GALT, MUC4, PIK3CD, IFIT3, PLCD4, IL1RAP, C11orf68, SH3KBP1, LY6D, EHD1, CDH1, POPDC3, HCN2, TSPAN1, ESPN, SERPINE1, TENT5A, RAC2, PRRG4, CD274, NTN4, FOXA1, KRT86, MYO1D, SHISAL1, PLCH2, CCDC85B, OTUD1, LGALSL, MFAP5, P2RX4, CKMT1B, SPOCK1, AREG, FBLIM1, KISS1, GPSM3, DOCK4, SLC7A2, SMTN, SPINK5, ESRP1, FAM110C, TMTC1, AFF3, CHAC1, FRMD6, GPRC5C, TFF1, AMOTL2, KITLG, SARDH, AHR, PCSK5, DPF3, KRT13, PPFIBP2, CCDC187, INHBA, NEMP2, ZBED2, FRK, PBX1, CREG2, FOXC2, FOXJ1, SYBU, LLGL2, AKR1C1, RGS3, CDYL2, ARHGAP42, POU2F2, RASGRF1, OAS1, SLCO4A1, NOG, TRPV4, TNFSF9, INAVA, ATOSB, SPP1, HJURP, MARVELD2, ANKRD22, MMP15, BTBD3, MICAL1, CPS1, MAB21L4, SPOCD1, C11orf86, MEST, CYP1B1, TMC5, CAMK2N1, LMO7, ALDH6A1, DMD, MAML3, ANO1, ETS1, AGR2, PPP1R18, VIM, SNAI2, KCNK5, RNASE7, PTGES, GAS6, ARHGAP29, CSGALNACT1, NTNG2, HDAC9, THBS1, DSG3, CORO2B, NRG1, TSPAN5, PLEKHH3, SLC39A13, GLIPR1, MB, MYH15, CEACAM6, ELF3, ZFP42, MAPK13, FERMT3, PKIA, MAGEB2, NRG4, ALPG, NMU, TOB1, LRP3, SLC43A2, HYAL1, MUC16, USP20, SLC20A1, CFAP251, KLF12, SEMA7A, GDI1, RHOV, LIMCH1, SH2D5, ESM1, FAM114A1, AIG1, PODXL2, MUC5AC, IGFN1, MTUS1

Column: ADVS-12-2413209-s002.xlsx-Sheet1-Unnamed_3
Genes (352): KRCC1, LHFPL2, AQP3, PYGO1, H2BC12, GAMT, PLGRKT, RHOBTB3, QPRT, COL16A1, EHF, SYTL1, CAP2, ATXN1, PTPN14, PRKCD, GEM, CLMP, CFD, CA2, SLC25A19, MXRA8, TCEAL9, DLC1, PTGS2, EEF1AKMT3, MAP3K7CL, TSEN54, KDM2B, KRTAP2-3, POU5F1B, EFNB1, MFAP2, HES1, RGS4, NRG2, SEMA3F, TMT1A, LAMC2, NOPCHAP1, PRSS12, ACOT7, COX6B2, PTPRG, PDLIM2, PLPP3, BICDL1, STS, LRRC8B, GPX2, NCOR2, FZD3, SLC22A3, EFR3B, SPANXA1, LPAR1, GPHRB, EPCAM, SAMD4A, SLC45A4, PFKFB4, SYNE4, ADAT2, ZNF726, TRIM31, KCP, CHST2, PEAR1, ANO10, RASD1, RASA3, HRK, RNF182, KLF7, DNASE2, CKMT1A, RRAGA, F2RL2, ALPK2, PLCXD2, DNAJC12, EPHB3, PTPRH, MANEAL, SOX2, CREG1, FGFR1, DSC2, HK1, DUSP16, PADI4, SP140, MYO5C, LRRC8D, HS3ST3A1, MYORG, DSEL, CCRL2, CPD, ZNF77, EGLN3, CYTH4, FRMD4A, MMP28, FBXO6, WDR54, ST6GALNAC4, SERPINA1, HOXC13, KLHL22, SULF2, SP110, SEC14L2, MEOX1, MYLK, DENND2D, TSHZ2, KRT4, CEP131, FZD2, GPD1L, TMEM8B, TXNIP, ABTB3, TFEB, PPP2R5B, FMNL1, DLG4, AP1S2, ARL4C, MYCL, MAGED2, CYP2S1, SPSB1, ADGRG6, CBLC, FOXO1, PDE4B, WTIP, CNN3, CCDC71L, TFF2, GFPT2, OAF, PDCD1LG2, TM4SF19, CHRD, PRXL2A, ZNF467, ADGRB2, FCHSD1, PAQR5, LACTB, KCNJ12, AXL, GAREM2, MB21D2, C6orf132, ATP2B1, WNT10B, PREX1, CLDN23, LPXN, LRIG3, MYEF2, MCF2L, PIK3R3, FUT2, ATP6V0A4, ARHGAP31, CRACDL, PFKFB3, CRMP1, CACNG6, EVC, LETM2, LTBP2, TRIM15, ZNF341, TMPRSS4, SLC4A11, GALNT5, ID3, LRG1, PLD1, TMEM170B, VGF, PROB1, GCLM, SORT1, SNCB, RYR2, TMEM117, CCDC22, KDELR3, NR4A2, POMGNT2, EVI2A, GRHL1, ANTXR2, TNFRSF18, EXPH5, H2AC6, GSN, LRIG1, TOX2, PI3, RGS20, APH1B, CTF1, PITX1, PTX3, RDM1, NFASC, FAM167A, NT5C3B, FAM171A1, ZNF331, ABCG1, FLI1, PDE3B, BMP8B, TMEM71, PRKCG, MMP10, TRAF1, NTSR1, ARMC7, SCPEP1, KRT23, CLDN7, HES7, CXXC5, NHS, RFX3, ARHGEF28, CYP4F12, AADAC, DHRS13, STK10, PAX9, NEDD9, VIPR2, HSH2D, FAM111A, KLHL23, KLF5, SPTBN5, ID1, GATA6, DDN, CAPN8, MVK, ETV1, ATF7IP2, DSC3, COL1A1, RCN3, GALK1, FOSL1, FAM117B, CPVL, RIMS2, RUSC2, NECTIN3, DBP, PTPRR, NRTN, ALKBH2, RASSF5, MYO15B, GPR3, ARC, IGDCC4, MYH14, ITGA5, DTX4, RAB20, PCSK1, SYNGR2, MAP4K1, BLZF1, FUT3, BCO2, PKDCC, ACP3, FDXR, EIF4E3, TSPAN15, RETREG1, ADGRL1, KIAA1755, RAP1GAP, CCN5, KIAA0319, FGD4, SYT14, AMIGO2, GBP3, KIF26A, TMEM40, COBL, ZEB1, SERPINB13, TMEM67, SORCS2, TCTN2, CEBPA, RGS2, RAB11FIP4, TNNT3, NLK, SLC29A2, CHRNA9, SIPA1L2, SERPINB4, HOXA13, SYT8, ADAMTS12, RELL2, KLHL4, LCAT, AKR1B10, EOMES, GAL, MYB, RTL8C, MAP3K21, IL17RB, BLVRB, HRH1, DISP2, JUND, TMEM131L, ZNF697, HOMER2, IL20RA, PAEP, MDGA1, CTNNBIP1, ATF3, TRPT1, SPHK1, PXYLP1, HEBP2, COL5A3, HPGD, IFI44, CMTM8, GNAL, LAMC3, IL1RN

Column: ADVS-12-2413209-s002.xlsx-Sheet1-Unnamed_4
Genes (393): RPL12, MT-ND4, NT5DC2, PTMA, CLIC4, RAVER1, DKC1, STMN1, SSRP1, CCT7, MAP4, CSDE1, PDS5A, CPSF3, RRM1, RDX, WBP2, CBX3, PTBP1, ANLN, SND1, NOP58, ITGB1, CNOT9, DDX5, ATP6V1D, NPM1, KLHL5, HUWE1, CDV3, XPO5, EIF4A1, CKS1B, GDI2, PGAM1, CTNNAL1, R3HDM1, FADS1, ADAR, CAPZB, AMD1, KHSRP, ID3, CSRP2, STRAP, SET, FANCI, ARPP19, FKBP1A, YBX1, PRKDC, RPL35, COTL1, NCAPD2, CALM2, PABPC1, FOXM1, TOMM6, CSNK2A1, RNF4, UHMK1, AGPAT1, ITCH, LDHA, IFITM3, NUP188, NT5E, ADNP, CDC37, SSR2, HADHB, SRP9, CAST, TFAP2A, QSER1, UBR4, RPLP2, MYBL1, DYM, ACTN1, PRPF8, OST4, POLR2A, TAX1BP3, EIF3E, XRCC5, CUL4B, RAD23B, MACF1, CNOT1, KRT8, BIRC5, GAPDH, CDC20, CSE1L, PRKAR2A, BZW1, FASN, CCT3, ARPC2, TRIP10, STAU1, IPO8, EIF3G, TSC22D1, NFE2L2, CAND1, NSD2, HSPA4, ARHGEF12, RUVBL2, KPNA2, COPA, TPI1, ANXA2, TMBIM6, UCHL1, PEG10, PLK2, SF3B2, IMMT, TMEM147, CORO1C, CAV1, MYL12B, CHP1, YME1L1, NETO2, SLC25A5, ZYX, HNRNPM, FTH1, H2AC21, GORASP2, RPA1, MYO1C, MT2A, TCF12, GTF2I, SUPT16H, EPRS1, GOT2, MDH2, EIF4H, HSPA8, RPS24, AHCTF1, EIF3C, YWHAE, ARCN1, STAG2, CBX5, AKR1B1, TUBA1B, EPB41L2, RHOA, CIZ1, MTA1, G6PD, EIF4B, RPL7A, PPP1R11, RPSA, FAM120A, KPNB1, CKS2, NUP205, TIMCC, NFYC, AKAP12, NIBAN2, SDHB, ZNF217, FTL, HDLBP, GPI, CDC42BPB, RPL3, CAPN2, AGFG1, YWHAG, BRD2, UTP18, TUBB, SNX17, MYOF, NIPBL, CTNNB1, ERRFI1, SRSF2, ACTR2, YBX3, NDUFA2, RPL41, PRRC2C, DDX3X, YWHAB, RPL19, CCT4, PRR11, CAPRIN1, NT5C2, EEF1G, SNRNP200, VIM, NCKAP1, NUP153, UBE2C, SRRM2, EIF3A, SEC14L1, LRRC59, BCL2L1, SON, MAP1B, NAP1L1, CHRAC1, TPM4, RFWD3, DAP, PPP3R1, PKM, EIF5A, PTK2, GOLM1, PLP2, POLE3, RPS2, APEX1, HSP90AA1, USP9X, CDK16, RPL39, GSPT1, SUMO3, STIP1, ILF2, RACGAP1, ZFP36L1, CFL1, NFIC, TASOR2, RPS11, ASAP1, RPN1, FLNA, UBQLN1, EIF3F, YWHAZ, UBE2E1, TXNRD1, NCOR1, EIF4G2, IQGAP1, MT-CO1, FBXO7, C1QBP, MAT2A, TNPO1, ATF2, RAC1, WDR1, ZNF207, DNM1L, POM121, EIF2S3, USO1, MT-CO3, SMIM15, ARPC1B, ARID2, ATP1B3, HNRNPA1, MORF4L1, CDC25B, NFAT5, PRRC2B, ADD1, MYH9, SCD, ENO1, PAPOLA, ARMC10, SEC24C, UBE2E3, TTC3, PDE4D, RRM2, DICER1, USP32, UBR5, HSPB1, RPRD1A, YWHAQ, TRIP12, RHOBTB3, LRPPRC, TOP2B, HSP90AB1, ARFGEF2, MSN, EEF2, PTMS, PXK, ARF1, EIF4G1, TMSB4X, SF1, ACTB, RACK1, TRAM1, IPO7, RPS3A, IARS1, DNAJA1, RPL15, AKR1C3, EEF1A1, PRKD3, CUTA, SF3A1, RC3H2, DCBLD2, CALM3, DDX17, PRRC2A, ALDH1A1, LDHB, PSMA6, CLTC, ACTG1, EIF2AK1, CHERP, EIF3B, MT-ATP6, HMGA1, DPYSL2, CAPZA1, TCF20, GATAD2A, SLC25A6, HDGF, WASF1, PES1, NUCLEOLIN, ZBTB38, HNRNPL, MAGED1, CLINT1, IFNGR2, AFF4, DDX10, RPS17, CCNB1, ALDOA, PTGES3, RAB5IF, FKBP8, ARPC1A, HMGA2, RPLP0, PALLD, IPO5, RAF1, ATP5MC2, RPL13A, CALR, XPO6, LYPLA1, ANKIB1, NCOA6, MRPL36, AP2B1, HNRNPH1, NRDC, GNG12, ELAC2, ATP2A2, C3, MYO10, ATP5F1B, CGGBP1, PPP4R1, MAP7D1, UAP1, WSB2, TJP1, SSU72, SORBS3, MARCKSL1, WNK1, PPP1R12A, GNB1

Column: ADVS-12-2413209-s002.xlsx-Sheet1-Unnamed_5
Genes (393): USP10, CMIP, PRKAA1, SEC23A, TCERG1, CCT6A, TAB2, MTHFD1, WWTR1, RB1CC1, ARFGEF1, MYC, VARS1, TUBB3, TALDO1, HSPA1A, NUP98, LITAF, AP2M1, RBMX, EPN1, YY1AP1, SHKBP1, TAGLN2, BASP1, DLST, ACO1, AFDN, RNMT, GJC1, CCT5, MOB3A, MRPL45, GOLGA5, STIL, SAP130, AHNAK2, MAPKAP1, BNIP3L, WASF2, DDX39B, SACK1D, TWF1, SETX, MRPL20, EIF3CL, RAB8A, GNAI2, AAMP, USP14, CHD3, ARID1B, RNF216, HBS1L, CCND1, APBB2, PRMT5, TMPO, KIF5B, LRRC8D, RALGAPA1, PRR13, PSME3IP1, UBE3C, RCOR1, NSD1, PPM1G, FARSB, SDCBP, BRPF3, DOCK5, TRAPPC1, RAB7A, TIMM50, ATP5MF, SNRPE, RAD21, BLTP2, CCDC6, ATAD2, DDB1, NCOA3, ACP1, KIF1B, PFN1, NEK6, ZNF148, PDLIM5, BMI1, HLTF, POM121C, TCP1, SETD5, BAZ1B, KRT18, PTPN11, HNRNPF, TAF9B, NRAS, MARK3, TPM3, TARS1, TACC3, SERTAD2, MIB1, NFKBIA, COPB1, PHF10, NCOR2, LTA4H, HIF1A, EIF5, SEC24A, LANCL1, WBP11, PSME1, NBR1, EIF2AK2, VPS37A, ECPAS, MED13, SPATS2L, HMGXB4, PABPC4, SMAD3, NUP155, COX7C, SPTBN1, RBBP7, FMNL2, RPS15, SPIRE1, RPL26L1, SCFD1, HNRNPK, SLC38A1, CDK6, BUB1, TRIM28, PRKACA, KMT2C, PCBP2, C12orf75, KIF20A, ACTR1A, RPL26, PIP5K1A, DHX38, FIBP, C1orf122, IL6ST, SRRM1, SRPK1, AGO2, CERS2, ECT2, FBH1, CRTAP, PCM1, PKP4, DEK, RRAGC, USP11, UBE2Z, SMS, RAN, LASP1, USP22, CD24, GART, RNPEP, SH2B3, PSMD14, CTNNA1, CHD4, HNRNPUL1, FRYL, EIF2AK4, ELOVL1, GIT2, SDAD1, ATMIN, RAB31, TUBA1C, HSPD1, RPL7L1, ALDH3A1, YKT6, LPP, SMARCC1, FOSL1, STAT1, ETS1, PIAS3, MTMR2, AARS1, MINK1, NACA, WDR82, EP300, CCNI, DNAJB6, CYB5R3, MCM7, GLS, TRAP1, MT-ND2, YAP1, OSBPL8, SMARCA4, PTPRA, PRDX3, MBNL1, SEC31A, ZWILCH, ANKRD17, HNRNPA3, TTI1, S100A10, ANAPC1, DHX15, AP3D1, HCFC1, AKAP10, TRIO, TMCO1, AP2S1, NUP50, NUP62, BCL9L, TBL1XR1, ZDHHC4, MYH10, TPGS2, BIRC6, NMD3, ATN1, TOPBP1, LARP1, MAP4K4, KARS1, UBE2Q2, LARS1, PICALM, ILF3, NPLOC4, BCL3, AAK1, PPP4R3A, RLIM, DROSHA, CD164, TOP2A, DLAT, KDM1A, COPG1, SLC25A13, MAPRE1, HIPK3, MT-ND1, BAZ2A, CNBP, ENAH, TIMELESS, EIF3L, MFF, MTREX, USP7, PUM2, EIF2A, DDX42, JAK1, TGM2, EPS15, PTP4A2, TOMM34, METAP2, PPP2R5C, MAP2K2, BAG6, EIF2S1, C12orf57, EML4, SMG1, SH3BP4, KDELR1, RAI14, ANXA5, PCNA, MRFAP1, MAPK6, NME4, PXN, ICE2, DPP9, CD44, TPM1, PPP1CC, ARID1A, UBB, GLE1, NONO, WARS1, PITPNA, PIK3C2A, IRAK1, SF3B1, HSPA9, CCDC88A, AKR1C2, MOB1A, CTCF, DFFA, P4HB, USP1, PRPF40A, RPS18, CTDSP2, IER2, PWP1, DBN1, DAZAP1, SPTAN1, PLAC8, MCM4, ARHGEF10, CDIPT, CUL1, DDX21, JADE2, SH3GLB1, RAD17, USP39, WWP1, CREBBP, PSMD2, XRCC6, XPO7, TRRAP, PERP, HMGN1, ABR, H1-4, DAZAP2, KDM3B, EID1, AP1B1, DYNC1H1, CAP1, TYMS, RGS10, ZNF638, TNFAIP1, ELK1, DERA, ATP5PB, VCP, PLPBP, PPP6R3, HOXA7, KMT2A, NAMPT, CDCA2, MARF1, SDHA, PDP1, DYNLRB1, NBPF19, NOP56, DCAF7, FADS2, BLTP3A, ARPC3, MED14, EXOC7, FAM91A1, ATXN2L, FDFT1, RPL34, GRB2, GHITM, HIPK2, CS, MCM6, NOL11, PDCD6IP, HECTD1, SEC16A, GLO1, MTHFD2, MAPK9, HSD17B12, MTMR12

Column: ADVS-12-2413209-s002.xlsx-Sheet1-Unnamed_6
Genes (394): SAMD4B, THOC2, CAMKK2, SIPA1L3, YEATS2, TM4SF1, CSNK1A1, ANAPC5, NLGN2, GBF1, ZNF532, ARHGAP5, POLA2, POGLUT3, PAK2, CCT2, MRPS18B, ACBD5, PSMB7, PHC2, VKORC1, MT-ND5, HMGN4, FSCN1, CHKA, KMT2D, SPAG9, KRT81, GAPVD1, UBXN2B, RNF44, MAP3K20, MLF2, COX6A1, SHC1, ZMYM4, PHKB, NR3C1, PRAME, STXBP1, MTUS1, CEP170, AHR, MRPL49, CTSD, TEAD1, GABARAPL2, SELENON, CKAP5, FLII, PPME1, SYNJ2BP, MECOM, NME1-NME2, NUDC, ALAS1, DIP2B, OGDH, ITPRID2, RPS25, MDM2, SIKE1, SACS, PLS3, UTRN, EIF1, CLTA, MAPKAPK3, AKIRIN2, NCBP1, ROCK2, ZNF195, EML1, USP34, MTPN, ICMT, API5, ACACA, SPARC, RAB3GAP1, TUBB4B, SMG7, BIRC3, GTF2F1, NUP43, CHD8, RBM3, DNMT1, CANX, AP2A1, ANP32B, TNS3, RFX7, DENND4C, MORF4L2, NSMAF, MELK, DIAPH1, PCMTD1, PSME4, VCPIP1, C11orf24, TNPO2, FBRSL1, U2SURP, CNOT8, MED25, NUP214, PGLS, EGR1, MGAT4B, MEPCE, PAFAH1B1, MAGEA4, MCM3, OPA1, IWS1, UBAP2L, CRK, FKBP4, CSNK2A2, MYBL2, SNRNP40, GMFB, SOS1, SLC25A36, B4GALT2, GMPS, GIT1, ZNF146, ZKSCAN1, ETV6, ACAA2, MET, HIGD1A, RAB2A, RPL5, ZCCHC14, CCNE2, BZW2, UBP1, ACBD6, RNF213, SERINC3, SLC71A1, RTN4, SHMT1, UBR2, IER3, CILK1, HNRNPD, REPS1, PDCD2, ZNF644, VPS54, LARP4B, CLIP1, RPL11, WASHC5, RPS6, LGR4, CSNK1G1, PRELID1, EFR3A, TDRD12, ZHX1, CUL3, SSH1, VAMP3, SLC35D2, GLUD1, WDR26, ZNF462, NF2, MSH2, ZNF318, RPL36A, ERBIN, PTPN14, ACTN4, VCL, NFIB, C2CD5, PSMC4, IARS2, KLF6, ACAP2, ZBTB35, PTPN13, TAF4B, BEX1, KIF3B, DDX6, MEF2D, MPV17, ATF7IP, TNRC6A, MCMBP, SRSF11, PA2G4, TNIP1, DST, SP1, SGTA, GNG5, SMAP1, ZNF721, SMARCD1, EGFR, MMS22L, HACD3, LMNB2, BROX, HNRNPA2B1, CNOT7, VKORC1L1, NCOA4, NUDT21, ARHGAP21, HNRNPC, CDCA8, ACTL6A, RBBP8, SNX6, IGF2BP2, ATP6V0C, POLD2, ANKRD40, TRIM14, AREL1, NFKB1, MBNL2, STAT3, COPB2, ARMC1, TSR1, ZNF106, ZNF664, EZR, ERGIC1, WDR70, ZNF410, ANO6, RPL4, BPTF, CCNB2, RAB6A, KIF3C, ZFR, FNDC3A, PITRM1, RPL8, APIP, SCYL2, ASF1B, ATXN10, PRCC, RALGAPB, ASXL1, DAD1, RRAS2, MTOR, DSTN, RNASEK, HSP90B1, KIF4A, OAZ1, THAP11, RBM25, MTDH, CALM1, IDH1, NEDD4, RPF2, CDK5RAP2, TAOK1, KIF2A, SCRN1, RBBP4, UBALD1, OXA1L, RPS6KA3, PPP1CA, PPP2CB, DNAJC13, GABRB3, TFDP1, FNDC3B, HNRNPU, TRIM37, PBX3, CCT8, HNRNPAB, RPL6, TMX2, SMPD4, DENND5B, PIK3R4, CDK2, MED1, PPP2R5D, SLC35A4, GNAS, ZFYVE21, GNE, UBE4B, ASAP2, APLP2, TRIAP1, KIF1C, DYNLL1, NCAPG2, KDM2A, DPYSL3, PIGT, AP1G1, CRIM1, TRIQK, FKBP15, TMEM184B, CYP1B1, ATE1, ZNF800, CEP192, E2F4, ARHGDIA, HTT, LAPTM4A, RANBP2, PEPD, SEC24D, ITSN2, SUZ12, KDM5A, GSTK1, RBM23, MT-CYB, ASH1L, RCN1, IGF2BP1, FTSJ3, USP24, MFN2, PHC3, DDAH1, PARP1, PARD3, AHNAK, COG5, ARF4, SIPA1L1, PTPRS, ALMS1, NCAPD3, AZIN1, SCAF4, MYO9B, CARM1, NSMCE1, KMT2E, RPS4X, HIP1, EIF4A3, DNAJC8, DXO, MRPS7, RANBP1, RANGAP1, RARS1, CACYBP, NCOA2, HBP1, GPS2, PTPA, RPL30, DHX9, ZNF83, HEATR1, MED15, TMEM14A, MTCH1, XRN2, LTN1, DNM2, HSPA1B, CAP2, MYO1B, ERF, RICTOR, LRRC58, PSMC1, MCFD2, FOXK2, BCCIP

Column: ADVS-12-2413209-s002.xlsx-Sheet1-Unnamed_7
Genes (237): AP3M1, CDC42EP3, RPS27, RRAGA, RPL29, FABP5, PRDM4, GABPA, NDUFAB1, SH3D19, MAP1LC3B, SKP2, RIOX1, MIDN, PIKFYVE, BMP2K, ADGRG6, SZRD1, OXSR1, KIAA1191, NEDD9, WDR45B, STK25, HADHA, ZMIZ1, BRI3, PI4KA, TARBP2, EAPP, TICRR, RPL7, DOCK1, STARD7, NPEPPS, PCNP, RPL22, HIVEP1, WWC2, ACSL3, MPRIP, CENPN, ACIN1, ZFP1, PHACTR2, PSMD3, RPL27, TUBA1A, DPP8, GYG1, SMC4, PPARG, SIN3A, AK4, SMARCD2, SP3, ANKLE2, ABL2, TAB3, AP3B1, DCAF8, APOBEC3B, PARP14, USP6NL, SEC23IP, CPNE3, UROD, HMGCS1, ANXA4, CDK13, PSMA7, PHLDA1, CBX6, RPRD2, SLC7A5, IFITM2, MRPL3, WDR62, SEC24B, UBA1, DIAPH3, PCNX4, AKAP13, NPRL3, C6orf62, TGFBI, AKR1B10, AXL, TGIF2-RAB5IF, SKAP2, UBE4A, POC1B, PDXDC1, MRPL35, TES, TACC1, DLG1, MRPS22, ORC4, ADIPOR2, ZC3H11A, THOC5, EMP3, RRP1B, TMED2, WASHC2C, PHIP, GNA13, SLC38A2, EHBP1, NLN, VDAC1, RBBP6, RAB14, DONSON, DCAF6, S100A11, NARS1, PRC1, PRPF6, EXOC2, NF1, PHC1, AFAP1, RPL17, RPS5, MRPS23, MT-ND6, TAF2, CAMSAP1, DHX40, GPHN, STK38, MAF1, CENPA, CALU, ABCE1, PHACTR4, KIF18A, CTNNBIP1, KRT7, SPAG5, MITF, TXNDC5, RAB1B, TBC1D22B, MCL1, RAB1A, SRCAP, SMCHD1, MGLL, FLOT1, PGAP2, CYP24A1, EBNA1BP2, BICC1, RTF2, BLTP3B, YTHDF3, INTS8, RSRC1, RFC1, PATL1, YLPM1, RABGAP1, MAZ, CAMSAP2, SNRNP70, TEX10, OAS3, DBI, MRPL37, CCN1, ANKHD1-EIF4EBP3, FRMD6, METAP1, ELOVL5, ZC3HC1, TASOR, NAP1L4, CIC, RFX5, RIF1, PSMD1, TCEA1, LMNB1, PYGL, GABPB1, ELF4, FAM107B, STK4, SAMHD1, WDR43, ETF1, ASCC3, MFN1, NOP14, DMXL2, KIF2C, GUF1, ZNF770, ZER1, LBR, RAI1, MDFIC, PHB2, ZBTB4, PAPSS2, NUF2, ADNP2, ZZZ3, RSF1, ATP5PO, TTK, SREBF2, COPS7A, RCAN3, SPRY4, SMAD5, PPP2CA, CCDC86, SRXN1, BDP1, FERMT2, EGLN1, CAPRIN2, MCM8, SLC25A32, CTPS1, SS18, NCAPG, FECH, BAIAP2L1, TMED5, MYCBP, SORT1, ANXA1, NNMT
